Paper: PMC13724368 (part 2 of 4)
Source: Rummagene, which extracts columns of genes from supplementary tables. Genes are given as human symbols even where the study used another organism, and not in the table's order.

Column: Table6.xlsx-T_cells-Unnamed_2
Genes (2483): A1BG AAK1 AARS1 AASDHPPT ABCB1 ABHD17A ABHD2 ABHD3 ABI1 ABI3 ABLIM1 ABRACL ACAA2 ACAP1 ACAT1 ACIN1 ACLY ACSL4 ACSL5 ACSL6 ACTB ACTG1 ACTL6A ACTN1 ACTN4 ACTR1A ACTR2 ACTR3 ADAM10 ADAM19 ADAM8 ADAR ADD1 ADD3 ADGRE5 ADGRG1 ADGRG5 ADH5 ADORA2A ADRB2 ADRM1 ADSL AFF4 AGAP1 AGAP2 AGPAT1 AGTPBP1 AGTRAP AHNAK AHSA1 AIF1 AIMP1 AKAP13 AKAP17A AKAP9 AKNA AKR1C3 AKTIP ALDH16A1 ALDH9A1 ALDOA ALG1 ALOX5AP ALYREF ANAPC13 ANK3 ANKRD11 ANKRD12 ANKRD13D ANKRD17 ANKRD36 ANKRD36B ANKRD36C ANKRD44 ANKRD55 ANO9 ANP32A ANP32B ANP32E ANTKMT ANTXR2 ANXA1 ANXA11 ANXA2 ANXA4 ANXA5 ANXA6 AOAH AP1S2 AP2B1 AP2S1 AP3M2 AP5M1 APBA2 APBB1 APBB1IP APEX1 APH1A API5 APLP2 APMAP APOBEC3C APOBEC3G APOBEC3H APOL6 AQP3 ARAP2 ARCN1 AREG ARF6 ARHGAP1 ARHGAP10 ARHGAP17 ARHGAP25 ARHGAP27 ARHGAP30 ARHGAP45 ARHGAP9 ARHGDIB ARHGEF1 ARHGEF2 ARHGEF3 ARHGEF6 ARID5A ARID5B ARIH1 ARL2 ARL4A ARL4C ARL5A ARL6IP1 ARL6IP5 ARL6IP6 ARL8B ARLN ARMH1 ARPC1B ARPC2 ARPC3 ARPC4 ARPC5 ARPC5L ARRB1 ARRB2 ARRDC2 ASCL2 ASF1A ASH1L ASXL2 ATF4 ATF7IP ATF7IP2 ATG2A ATG3 ATIC ATL3 ATM ATP13A2 ATP1A1 ATP2B1 ATP2B4 ATP5F1A ATP5F1B ATP5F1D ATP5F1E ATP5IF1 ATP5MC2 ATP5MC3 ATP5ME ATP5MG ATP5MJ ATP5MK ATP5PB ATP5PD ATP5PO ATP6AP2 ATP6V0D1 ATP6V0E1 ATP6V1C1 ATP6V1D ATP6V1G1 ATP8A1 ATP8B2 ATRX ATXN1 B2M B3GALT4 B3GAT1 B4GALT5 BABAM2 BACH2 BANF1 BATF BAZ1B BCAP31 BCAS2 BCL2L1 BCL3 BCOR BET1 BEX2 BEX3 BEX4 BHLHE40 BICDL1 BIN2 BIRC3 BIRC6 BOD1L1 BOLA2 BOLA2B BOLA3 BORCS6 BPTF BRAT1 BRD2 BRD4 BRD7 BRK1 BSG BST2 BTF3 BTG1 BTG2 BTG3 BTLA BTN3A1 BTN3A2 BTN3A3 BUB3 C11orf21 C11orf24 C11orf68 C11orf98 C12orf57 C12orf75 C14orf119 C16orf54 C19orf12 C19orf53 C1GALT1C1 C1QBP C1orf162 C1orf21 C21orf91 C2CD5 C5orf15 C6orf47 CAB39 CABIN1 CALCOCO1 CALCOCO2 CALHM2 CALM1 CALM2 CALM3 CALR CAMK4 CAMLG CANX CAP1 CAPN1 CAPN2 CAPN7 CAPNS1 CAPRIN1 CAPZA1 CAPZA2 CAPZB CARD16 CARS1 CASK CASP1 CASP2 CASP3 CASP4 CAST CAT CBLB CBR1 CBX4 CCDC102A CCDC107 CCDC144A CCDC167 CCDC47 CCDC50 CCDC57 CCDC59 CCDC66 CCDC82 CCDC85B CCDC88C CCDC92 CCDC97 CCL3 CCL3L1 CCL4 CCL4L2 CCL5 CCND2 CCND3 CCNDBP1 CCNG1 CCNH CCNI CCNL1 CCPG1 CCR10 CCR2 CCR4 CCR5 CCR7 CCR8 CCT3 CCT4 CCT5 CCT6A CCT7 CCT8 CD101 CD160 CD164 CD2 CD200R1 CD226 CD244 CD247 CD248 CD27 CD28 CD2BP2 CD300A CD320 CD37 CD38 CD3D CD3E CD3G CD4 CD40LG CD44 CD47 CD48 CD5 CD52 CD53 CD55 CD58 CD6 CD63 CD69 CD7 CD74 CD81 CD82 CD84 CD8A CD8B CD99 CDA CDC123 CDC14A CDC26 CDC37 CDC42 CDC42EP3 CDC42SE1 CDK17 CDK2AP2 CDK4 CDKN1A CEBPD CELF2 CEMIP2 CENPC CEP250 CEP350 CEP78 CERS2 CES1 CFAP36 CFH CFL1 CFLAR CGGBP1 CHMP1B CHMP5 CHMP7 CHORDC1 CHST12 CHST2 CHST7 CHTF8 CHTOP CIRBP CISD3 CISH CITED2 CITED4 CKAP5 CKLF CLCN3 CLDND1 CLEC2B CLEC2D CLIC1 CLIC3 CLK1 CLNS1A CLPTM1L CLSTN3 CLTA CLTC CMC1 CMKLR1 CMPK1 CMTM6 CMTM7 CNBD2 CNBP CNIH1 CNIH4 CNN2 CNOT8 CNPY3 COA3 COG3 COIL COL5A3 COMMD6 COMMD8 COMT COPB1 COPB2 COPE COPG1 COPS3 COPS9 COQ7 CORO1A COTL1 COX11 COX14 COX19 COX4I1 COX5A COX6A1 COX6B1 COX6C COX7A2 COX7A2L COX7C COX8A COXFA4 CPA5 CPD CPNE1 CPNE2 CPNE3 CPSF6 CPT1A CREBBP CREM CRIP1 CRIP2 CRLF3 CRTAM CRYZ CSDE1 CSE1L CSK CSKMT CSNK2A1 CSNK2B CSRNP1 CST7 CSTB CTBP1 CTBP2 CTCF CTDNEP1 CTDSP1 CTDSP2 CTR9 CTSA CTSB CTSC CTSD CTSW CUTA CWC15 CX3CR1 CXCR1 CXCR2 CXCR3 CXCR4 CXCR6 CXXC5 CYB561D2 CYBA CYBC1 CYCS CYFIP2 CYRIB CYTH1 CYTH4 CYTIP DAD1 DARS1 DAXX DAZAP2 DBF4 DBI DBN1 DBNL DBP DCAF1 DCAF12 DCAF7 DCK DCPH1 DCTN2 DCTPP1 DDB1 DDIT3 DDIT4 DDOST DDX17 DDX18 DDX21 DDX24 DDX39B DDX3X DDX3Y DDX5 DDX60 DEF6 DENND1B DENND2D DENND4C DERL1 DGKA DGKZ DGLUCY DHRS7 DHX15 DHX9 DIAPH1 DIP2A DIP2B DNAH6 DNAJA1 DNAJA2 DNAJB1 DNAJB14 DNAJB6 DNAJC1 DNAJC7 DNLZ DNPH1 DOCK10 DOCK11 DOCK8 DOK1 DOK2 DPF2 DPM3 DPP4 DPYD DR1 DSEL DSTN DTHD1 DTX3L DUSP1 DUSP10 DUSP2 DUSP4 DUSP5 DUSP8 DYNLL1 DYNLL2 DYNLRB1 DYNLT1 DYRK1B EAPP EBP EBPL ECH1 EDA EEF1A1 EEF1B2 EEF1G EEF2 EEIG1 EEPD1 EFCAB14 EFHD2 EFL1 EFR3A EGLN2 EGR1 EIF1 EIF1AX EIF1AY EIF2S1 EIF2S3 EIF3A EIF3E EIF3F EIF3H EIF3K EIF3L EIF4A2 EIF4A3 EIF4B EIF4E EIF4EBP2 EIF4G1 EIF4G3 EIF5 EIF5A ELAVL1 ELK3 ELK4 ELL2 ELMO2 ELOB ELOVL1 ELOVL5 EML2 EML4 EMP3 ENC1 ENG ENO1 ENOSF1 ENPP4 ENPP5 EOMES EPB41 EPB41L4A EPC1 EPHX2 EPRS1 EPS15 EPS8 EPSTI1 ERAP1 ERBB2 ERBIN ERCC5 ERGIC2 ERH ERICH1 ERN1 ERO1B ERP29 ESYT1 ETFA ETHE1 ETNK1 ETS1 EVI2A EVI2B EVL EWSR1 EXOG EXOSC1 EXOSC10 EXOSC3 EXOSC5 EXOSC6 EZR F13A1 F2R F5 FAAH2 FAM110A FAM133B FAM13A FAM13B FAM177A1 FAM53B FAM8A1 FAR1 FARSA FAS FASLG FAU FBL FBXL5 FBXO33 FBXO6 FBXW5 FCER1G FCGR3A FCMR FCRL3 FCRL6 FDFT1 FDX1 FERMT3 FGD3 FGFBP2 FGFR1OP2 FGL2 FGR FHIT FKBP1A FKBP2 FKBP4 FKBP5 FLI1 FLII FLNA FLOT1 FLT3LG FMN1 FMNL1 FNBP1 FNBP4 FNDC3A FNDC3B FNTA FOS FOSB FOSL2 FOXN2 FOXP1 FPR2 FRYL FTH1 FTL FUBP1 FURIN FUS FUT7 FXYD2 FXYD5 FXYD7 FYB1 FYN FYRD1 G3BP1 G3BP2 G6PD GAB3 GABARAP GABARAPL1 GABARAPL2 GADD45A GADD45B GAK GALK2 GAPDH GAPVD1 GART GATD3 GBF1 GBP1 GBP2 GBP3 GBP4 GBP5 GCA GCSAM GDI1 GDI2 GDPD5 GET3 GFI1 GFOD1 GHITM GIGYF2 GIMAP1 GIMAP2 GIMAP4 GIMAP5 GIMAP6 GIMAP7 GIMAP8 GK5 GLCCI1 GLG1 GLIPR1 GLIPR2 GLRX GLS GLUL GMFG GMIP GNAI2 GNAI3 GNAS GNB2 GNG2 GNG5 GNLY GNPDA1 GNPTAB GOLGA4 GOLGA8B GOLGB1 GOLM1 GOLPH3 GPBP1 GPBP1L1 GPHRB GPI GPR141 GPR171 GPR174 GPR18 GPR183 GPR65 GPR68 GPS2 GPX4 GRAMD1A GRAP2 GRK6 GRN GSAP GSDMD GSK3A GSTK1 GSTM2 GSTO1 GSTP1 GTF2I GTF2IRD2B GTF3C1 GTF3C6 GTSF1 GYG1 GYPC GZMA GZMB GZMH GZMK GZMM H1-10 H2AC11 H2AC6 H2AX H2AZ1 H3-3A H3-3B H3C1 H3C4 H4C3 HACD4 HADHA HADHB HAT1 HAUS3 HAX1 HCLS1 HCST HDAC1 HDAC10 HDAC2 HDAC4 HDDC2 HEBP2 HECTD4 HELB HERC4 HERPUD1 HEXIM1 HIGD1A HIGD2A HINT1 HIPK2 HIPK3 HIVEP3 HLA-A HLA-B HLA-C HLA-DMA HLA-DPA1 HLA-DPB1 HLA-DQA1 HLA-DQB1 HLA-DRA HLA-DRB1 HLA-DRB5 HLA-E HLA-F HM13 HMGA1 HMGB1 HMGN4 HMOX2 HNRNPA0 HNRNPA1 HNRNPA2B1 HNRNPA3 HNRNPC HNRNPDL HNRNPF HNRNPH1 HNRNPK HNRNPM HNRNPR HNRNPU HNRNPUL2 HOPX HPCAL1 HPS3 HPS6 HS3ST3B1 HSD17B4 HSH2D HSP90AA1 HSP90AB1 HSP90B1 HSPA1A HSPA1B HSPA4 HSPA5 HSPA8 HSPD1 HSPE1 HSPH1 HUWE1 IARS1 ICAM2 ICAM3 ID2 ID3 IDH2 IDI1 IER2 IER3IP1 IER5 IER5L IFFO2 IFI16 IFI30 IFI35 IFI6 IFIT1 IFITM1 IFITM2 IFITM3 IFNAR2 IFNGR1 IFRD1 IGF2R IGFBP4 IGFBP7 IKBIP IKBKG IKZF1 IKZF2 IKZF3 IL10RA IL11RA IL12RB1 IL16 IL17RA IL27RA IL2RB IL2RG IL32 IL6R IL6ST IL7R ILK IMMT IMP3 IMPDH2 INPP4A INPP4B INPP5D INTS13 IPCEF1 IPO7 IPO8 IQGAP1 IQGAP2 IQSEC1 IRF1 IRF2 IRF2BP2 IRF2BPL IRF7 IRF9 IRS2 ISCA1 ISG20 ITCH ITGA4 ITGA5 ITGA6 ITGAL ITGAM ITGAX ITGB1 ITGB1BP1 ITGB2 ITGB7 ITK ITM2A ITM2B ITPKB ITPRIP ITSN2 IVNS1ABP JAGN1 JAK1 JAK3 JAKMIP2 JAZF1 JMJD6 JMY JOSD1 JPT1 JUN JUNB JUND KANSL1 KCNA3 KCNAB2 KCTD7 KDELR1 KDM5A KDM5C KDM5D KDM6A KEAP1 KHDRBS1 KIAA0040 KIAA2013 KIF19 KIF21A KIF21B KIF2A KIR2DL1 KIR2DL3 KIR3DL2 KLF10 KLF2 KLF3 KLF6 KLF9 KLRB1 KLRC2 KLRC3 KLRC4 KLRD1 KLRF1 KLRG1 KLRK1 KMT2A KMT2C KPNA4 KPNB1 KRABD5 KRCC1 KRT10 LAG3 LAGE3 LAIR1 LAIR2 LAMP1 LAPTM4A LAPTM5 LARP4B LASP1 LAT LAT2 LBH LBR LCK LCP1 LCP2 LDHA LDHB LDLRAP1 LEF1 LENG8 LEPROTL1 LFNG LGALS1 LGALS3 LGALS3BP LGR6 LILRB1 LIMA1 LIMD2 LIME1 LIMS1 LINS1 LITAF LIX1L LLGL2 LMAN2 LMNA LNPEP LPAR6 LPCAT1 LPXN LRBA LRIF1 LRP10 LRPPRC LRRC8A LRRFIP1 LSM14A LSM2 LSM6 LSP1 LSR LTA4H LTB LTBP4 LUC7L LUC7L2 LUC7L3 LY6E LY9 LYAR LYN LYPLAL1 LYSMD2 LYST LYZ M6PR MACF1 MAF MAFF MAGED2 MAGEF1 MAL MAML1 MAML2 MAN1A1 MAP1LC3B MAP1S MAP3K1 MAP3K8 MAP4 MAP4K1 MAP7D1 MAPK1 MAPK14 MAPK1IP1L MAPK7 MAPRE2 MARK2 MAST4 MAT2A MAT2B MATK MAX MAZ MBD2 MBNL1 MBP MCL1 MCM3 MCM3AP MCOLN2 MCTP2 MCUB MDFIC MDH1 MDN1 MEAF6 MED10 MED11 MED15 MED28 MED30 MEGF9 METAP1 METRNL METTL13 MFAP1 MFSD1 MGAT1 MGAT2 MGAT4A MIA3 MICAL2 MID1IP1 MIDN MIEN1 MIF MINK1 MKKS MKNK2 MLEC MMADHC MOAP1 MOB1A MOB3A MORC2 MPHOSPH8 MPIG6B MPLKIP MPST MRFAP1L1 MRPL16 MRPL17 MRPL18 MRPL20 MRPL3 MRPL33 MRPL50 MRPL51 MRPS12 MRPS14 MRPS18B MRPS18C MRPS21 MRPS23 MRPS34 MRPS6 MRTFA MSC MSL3 MSN MT-ATP6 MT-ATP8 MT-CO1 MT-CO2 MT-CO3 MT-CYB MT-ND1 MT-ND2 MT-ND3 MT-ND4 MT-ND4L MT-ND5 MT-ND6 MT2A MTA2 MTAP MTERF4 MTFP1 MTHFD2 MTHFS MTMR1 MTPN MTSS1 MVP MX1 MX2 MXD4 MXRA7 MYADM MYBL1 MYC MYCBP2 MYD88 MYH9 MYL12A MYL12B MYL6 MYLIP MYO1F MYO1G MZT2A MZT2B NAA10 NACA NAP1L1 NASP NAXE NBEAL1 NBEAL2 NBN NBPF15 NBPF26 NBR1 NCALD NCAM1 NCAPD2 NCAPG2 NCBP2AS2 NCF1 NCK2 NCKAP1L NCOA4 NCOA5 NCOR1 NCR1 NCR3 NDUFA1 NDUFA12 NDUFA3 NDUFAB1 NDUFAF3 NDUFB1 NDUFB4 NDUFB5 NDUFC2 NDUFS5 NDUFS8 NEDD8 NEDD9 NEK7 NELL2 NFATC2 NFATC2IP NFATC3 NFE2 NFKB1 NFKBIA NFKBIZ NFX1 NHERF1 NHP2 NIBAN1 NICOL1 NIN NKG7 NKTR NLRC3 NLRC5 NLRP1 NME2 NME4 NMT2 NMUR1 NOL7 NOLC1 NOP10 NOP53 NOP58 NOSIP NOTCH2NLA NPAT NPDC1 NPHP3 NPIPB4 NPIPB5 NPM1 NPRL2 NPTN NR4A1 NR4A2 NR4A3 NRGN NRROS NSA2 NSF NSG1 NSMCE3 NSUN2 NT5E NUCB2 NUCKS1 NUCLEOLIN NUDC NUDT5 NUFIP2 NUMA1 NUP50 NUTF2 NXT1 OAS1 OAS2 OASL OAT OAZ1 OCIAD1 OCIAD2 ODC1 ODF2L OGA OGFR OGT OLFM2 OPTN ORAI1 ORMDL2 OSBPL5 OSBPL8 OSER1 OSM OST4 OSTC OSTF1 OTUB1 OXSR1 P2RY8 PABPC1 PAG1 PAGR1 PAICS PAIP2 PALLD PAPSS1 PAQR8 PARP1 PARP10 PARP14 PARP15 PARP4 PARP8 PARP9 PASK PATL2 PAXX PBXIP1 PCBP1 PCED1B PCID2 PCIF1 PCM1 PCMT1 PCMTD1 PCSK1N PCSK7 PCYOX1 PDCD10 PDCD4 PDCD6 PDCL3 PDE3B PDE4B PDE4D PDE7A PDGFD PDGFRB PDHB PDIA3 PDIA4 PDIA6 PDLIM1 PDLIM2 PDS5A PEBP1 PECAM1 PELI1 PER1 PET100 PEX11B PEX39 PF4V1 PFDN5 PFKFB3 PFN1 PGAM1 PGAP6 PGGHG PGK1 PGP PGRMC2 PHACTR2 PHB1 PHF1 PHF20L1 PHF23 PHF3 PHKB PHYKPL PI16 PIEZO1 PIGF PIK3AP1 PIK3CD PIK3CG PIK3IP1 PIK3R1 PIK3R4 PIK3R5 PIM1 PIM2 PIM3 PIP4K2A PITPNC1 PKD1 PKM PKN1 PLAAT4 PLAC8 PLCG1 PLCG2 PLCL2 PLEC PLEK PLEKHB2 PLEKHF1 PLEKHG3 PLEKHO1 PLEKHO2 PLK3 PLOD1 PLP2 PLSCR3 PMAIP1 PML PMM2 PNISR PNP PNPLA2 PNRC1 POFUT4 POLD4 POLG POLR1H POLR2A POLR2I POLR2J POLR2J3 POLR2K POLR2L POLR3GL POM121 POM121C POP4 PPA1 PPAN PPBP PPDPF PPIA PPIB PPM1G PPM1L PPM1M PPP1CA PPP1CC PPP1R11 PPP1R12A PPP1R15A PPP1R18 PPP1R2 PPP1R21 PPP2R1A PPP2R2B PPP2R2D PPP2R5A PPP2R5C PPP4C PPP4R2 PPP4R3B PPP5C PPP6C PPP6R1 PPT1 PRAG1 PRDM1 PRDX1 PRDX2 PRDX3 PRDX5 PRELID1 PREP PREPL PREX1 PRF1 PRKACB PRKAR1A PRKAR2B PRKCB PRKCH PRKD2 PRKDC PRKX PRMT2 PRNP PROK2 PRP4K PRPF19 PRPF38A PRPF40A PRPF8 PRR5 PRR5L PRRC2A PRRC2B PRRC2C PRSS23 PSAP PSD4 PSMA2 PSMA3 PSMA5 PSMA6 PSMA7 PSMB1 PSMB10 PSMB2 PSMB3 PSMB6 PSMB8 PSMB9 PSMC4 PSMC6 PSMD13 PSMD2 PSMD8 PSME1 PSME2 PSTPIP1 PTBP3 PTEN PTGDR PTGDS PTGER2 PTGER4 PTGES3 PTK2B PTMA PTMS PTP4A2 PTPN18 PTPN22 PTPN4 PTPN6 PTPN7 PTPRC PTPRCAP PTPRJ PTPRM PTTG1IP PURA PXN PYCARD PYCR2 PYHIN1 PYROXD2 R3HDM2 RAB10 RAB11A RAB11FIP1 RAB11FIP5 RAB18 RAB1B RAB27A RAB29 RAB2A RAB32 RAB37 RAB4B RAB5B RAB5C RAB5IF RAB6A RAB7A RAB8A RAB8B RAB9A RABGAP1L RABIF RABL2B RABL6 RAC1 RAC2 RACK1 RAD21 RAD50 RALGAPA1 RALY RAN RANBP2 RAP1B RAP1GAP2 RAP1GDS1 RAP2A RAP2B RAPGEF1 RAPGEF6 RASA2 RASA3 RASAL3 RASGRP1 RASSF1 RASSF4 RBBP4 RBBP5 RBBP6 RBL2 RBM23 RBM3 RBM34 RBM38 RBM39 RBM4 RBM42 RBM5 RBM6 RBMS1 RBX1 RC3H1 RCAN3 RCSD1 RECQL REEP4 REEP5 REL RELB RER1 RESF1 REST REXO2 RFFL RFTN1 RGCC RGS1 RGS10 RGS14 RGS18 RGS19 RGS2 RGS3 RGS9 RHBDD2 RHBDF2 RHEB RHOA RHOB RHOC RHOF RHOG RHOH RHOU RIC3 RIGI RIMOC1 RIPOR2 RNASEK RNF125 RNF13 RNF139 RNF145 RNF149 RNF157 RNF167 RNF20 RNF213 RNF214 RNF34 RNF44 RNF5 RNMT RNPEPL1 ROCK1 ROMO1 RORA RPA1 RPE RPL10 RPL10A RPL11 RPL12 RPL13 RPL13A RPL14 RPL15 RPL17 RPL18 RPL18A RPL19 RPL21 RPL22 RPL22L1 RPL23 RPL23A RPL24 RPL26 RPL27 RPL27A RPL28 RPL29 RPL3 RPL30 RPL31 RPL32 RPL34 RPL35 RPL35A RPL36 RPL36A RPL36AL RPL37 RPL37A RPL38 RPL39 RPL4 RPL41 RPL5 RPL6 RPL7 RPL7A RPL8 RPL9 RPLP0 RPLP1 RPLP2 RPN1 RPS10 RPS10-NUDT3 RPS11 RPS12 RPS13 RPS14 RPS15 RPS15A RPS16 RPS17 RPS18 RPS19 RPS2 RPS20 RPS21 RPS23 RPS24 RPS25 RPS26 RPS27 RPS27A RPS28 RPS29 RPS3 RPS3A RPS4X RPS4Y1 RPS5 RPS6 RPS6KA1 RPS6KA3 RPS7 RPS8 RPS9 RPSA RPUSD3 RRAGA RRP1B RSBN1 RSL1D1 RSL24D1 RSRP1 RSU1 RTP4 RUFY1 RUNX1 RUNX2 RUNX3 RWDD1 S100A10 S100A11 S100A12 S100A4 S100A6 S100A8 S100A9 S100B S1PR1 S1PR4 S1PR5 SACM1L SAFB SAMD3 SAMD9 SAMD9L SAMHD1 SAMM50 SAP18 SARAF SASH3 SAT1 SATB1 SBDS SBK1 SBNO1 SBNO2 SCAF1 SCAF11 SCAMP2 SCAND1 SCML4 SCP2 SDF2 SDF4 SDHAF3 SDHC SDHD SEC11A SEC23B SEC61G SEC62 SECISBP2 SEL1L SELENOF SELENOK SELENOM SELENOT SELENOW SELL SELPLG SEMA4D SENP6 SEPHS2 SEPTIN1 SEPTIN11 SEPTIN6 SEPTIN7 SERBP1 SERINC1 SERINC3 SERINC5 SERP1 SERPINA1 SERPINB1 SERPINB6 SERPINB9 SERTAD1 SERTAD3 SESN1 SESN3 SETD5 SETX SF1 SF3A1 SF3A3 SF3B2 SF3B3 SF3B4 SF3B5 SFPQ SFT2D1 SFT2D2 SH2D1A SH2D1B SH2D2A SH2D3C SH3BGRL SH3BGRL3 SH3BP1 SH3BP2 SH3BP5 SH3KBP1 SH3YL1 SHISA5 SHKBP1 SIAH2 SIGLEC9 SIN3A SIPA1 SIRAL2 SIRPG SIRT2 SIT1 SKAP1 SKAP2 SKP1 SLA SLA2 SLAMF1 SLAMF6 SLAMF7 SLC15A4 SLC16A7 SLC1A5 SLC20A1 SLC25A3 SLC25A32 SLC25A36 SLC25A5 SLC25A6 SLC27A3 SLC2A3 SLC38A10 SLC38A2 SLC4A7 SLC66A3 SLC7A5 SLC9A9 SLCO4C1 SLFN5 SLK SMAD2 SMAD3 SMAD7 SMAP2 SMARCA2 SMARCC2 SMC1A SMC6 SMCHD1 SMDT1 SMIM26 SMIM29 SNAPIN SND1 SNRNP40 SNRNP70 SNRPB2 SNRPD2 SNRPD3 SNRPF SNRPN SNTB1 SNTB2 SNX1 SNX10 SNX14 SNX17 SNX18 SNX2 SNX20 SNX3 SNX5 SNX9 SOCS1 SOCS2 SOCS3 SOD1 SORL1 SOX13 SOX4 SP100 SP110 SP140 SP4 SPARC SPATA13 SPCS1 SPCS2 SPEN SPG7 SPINT2 SPN SPOCK2 SPON2 SPOP SPPL2A SPSB3 SPTAN1 SPTBN1 SQOR SREK1IP1 SRGN SRI SRP9 SRPK1 SRPK2 SRPRA SRRM1 SRRM2 SRSF1 SRSF10 SRSF2 SRSF4 SRSF5 SRSF7 SRSF9 SRXN1 SS18 SSBP3 SSBP4 SSR1 SSR2 SSR3 ST13 ST6GAL1 ST8SIA4 ST8SIA6 STARD3NL STAT1 STAT4 STIM2 STING1 STIP1 STK10 STK17A STK17B STK24 STK38 STK39 STMN1 STOM STRIP1 STT3A STX6 STX7 SUB1 SUCLG1 SULT1B1 SUMO1 SUMO2 SUN2 SUPT16H SUPT4H1 SUPT6H SUSD1 SUSD3 SVIP SYF2 SYK SYNC SYNE1 SYNE2 SYNGR1 SYNGR2 SYNJ2BP SYNRG SYPL1 SYT11 SYTL1 SYTL2 TAB2 TACC1 TACC3 TADA3 TAF12 TAF15 TAF1D TAGAP TAGLN2 TALDO1 TAMALIN TANGO2 TAOK3 TAP1 TAP2 TAPBP TARS1 TARS3 TASOR TBC1D1 TBC1D10B TBC1D10C TBC1D5 TBCB TBK1 TBL1XR1 TBX21 TBXAS1 TC2N TCAF2 TCEAL8 TCF25 TCF7 TCP1 TENT5C TES TESC TESK1 TESPA1 TEX264 TFDP1 TFDP2 TFEB TGFB1 TGFBR1 TGFBR3 TGIF1 THAP11 THEMIS THEMIS2 THOC3 THRAP3 TIA1 TIAM1 TIGIT TINF2 TIPARP TIPE2 TKT TLN1 TLNRD1 TM9SF2 TMA7 TMBIM4 TMBIM6 TMC6 TMC8 TMCO1 TMED10 TMED2 TMED5 TMEM102 TMEM106B TMEM116 TMEM123 TMEM127 TMEM14A TMEM154 TMEM167A TMEM179B TMEM204 TMEM230 TMEM238 TMEM243 TMEM250 TMEM258 TMEM259 TMEM273 TMEM33 TMEM35B TMEM50A TMEM59 TMEM60 TMEM63A TMEM9B TMPO TMSB10 TMSB4X TMX1 TMX2 TNFAIP2 TNFAIP3 TNFAIP8 TNFRSF1A TNFRSF1B TNFRSF25 TNFSF10 TNFSF12 TNFSF14 TNIK TNKS2 TOB1 TOMM20 TOMM22 TOMM6 TOMM7 TOP1 TOR2A TOX TPI1 TPM4 TPP1 TPR TPST2 TPT1 TRA2B TRABD TRABD2A TRAF3IP3 TRAF5 TRAFD1 TRANK1 TRAPPC1 TRAPPC2 TRAPPC6A TRAPPC6B TRAPPC8 TRAT1 TRIM14 TRIM21 TRIM22 TRIM27 TRIM44 TRIM47 TRIM56 TRIM69 TRIM8 TRIP12 TRIR TRMT10C TRMT112 TRNT1 TRPV2 TSC22D3 TSC22D4 TSEN34 TSEN54 TSHZ2 TSPAN14 TSPAN2 TSPAN32 TSPO TSPYL2 TSPYL4 TSTD1 TTC14 TTC16 TTC22 TTC3 TTC32 TTC38 TTC39C TTC9 TUBA1A TUBA1B TUBA4A TUBB TUBB2A TUBB4B TVP23B TWF2 TXK TXNDC15 TXNDC9 TXNIP TXNL1 TXNRD1 TYROBP U2AF1 UBA1 UBA52 UBALD2 UBASH3A UBB UBC UBE2A UBE2D3 UBE2F UBE2J1 UBE2L6 UBE2M UBE2N UBE2S UBE2V1 UBE2Z UBL4A UBL5 UBLCP1 UBQLN1 UBQLN2 UBR4 UBTF UBXN11 UBXN4 UCHL5 UCP2 UFL1 UGP2 UHMK1 UNC45A UNC50 UPF1 UPF2 UPF3A UQCR10 UQCR11 UQCRB UQCRFS1 UQCRH UQCRQ USB1 USF2 USO1 USP14 USP15 USP20 USP24 USP28 USP3 USP36 USP47 USP7 USP9X USP9Y UTRN UTS2 UTY UXS1 UXT VAMP2 VAMP5 VAMP8 VASP VAV3 VBP1 VCL VCP VCPIP1 VDAC2 VDAC3 VEGFB VEZF1 VIM VIPR2 VKORC1 VMA21 VOPP1 VPS13C VPS16 VPS26A VPS26B VPS33A VPS35 VPS41 VSIR VTA1 VTI1B WAPL WAS WASHC1 WASHC2A WASHC2C WASHC5 WDR1 WDR74 WDR82 WDR83OS WDTC1 WHAMM WHRN WIPF1 WNK1 WNT1 WRNIP1 WSB1 XAF1 XBP1 XCL1 XCL2 XIAP XPO4 XRCC5 XRCC6 XRN1 XRN2 XRRA1 YBX1 YBX3 YIPF3 YIPF4 YME1L1 YPEL5 YTHDC1 YWHAB YWHAE YWHAG YWHAH YWHAQ YWHAZ ZAP70 ZBTB10 ZBTB38 ZBTB4 ZBTB7A ZBTB7B ZC3H11A ZC3H12A ZC3H13 ZC3H18 ZEB2 ZFAND2A ZFAND6 ZFP36 ZFP36L1 ZFP36L2 ZFP90 ZFPM1 ZFX ZFY ZMAT3 ZNF10 ZNF101 ZNF106 ZNF107 ZNF138 ZNF148 ZNF207 ZNF217 ZNF276 ZNF28 ZNF331 ZNF33A ZNF33B ZNF365 ZNF37A ZNF394 ZNF493 ZNF600 ZNF638 ZNF639 ZNF664 ZNF683 ZNF706 ZNF718 ZNF737 ZNF800 ZNF808 ZNF841 ZNF862 ZNF91 ZNFX1 ZNG1E ZNRF2 ZYX

Column: Table6.xlsx-B_cells-Unnamed_1
Genes (1170): ABHD10 ABRACL ACADM ACIN1 ACSM3 ACTB ACTG1 ACTL6A ACTR2 ACTR3 ADAM19 ADK AFF3 AFF4 AGPAT2 AHNAK AHSA1 AIMP1 AIP AKAP13 AKIRIN2 ALDH16A1 ALDOA ALOX5 ALOX5AP AMD1 ANKRD44 ANP32A ANP32E ANXA2 ANXA4 ANXA6 APBB1IP APEX1 APH1A APLP2 APOBEC3G AREG ARF1 ARF6 ARHGAP15 ARHGAP17 ARHGAP24 ARHGAP25 ARHGAP30 ARHGAP45 ARHGDIA ARHGDIB ARHGEF2 ARID5A ARIH1 ARL11 ARL2 ARL4A ARL6IP4 ARL6IP5 ARMH1 ARPC1B ARPC3 ARPC5 ARRDC2 ASAH1 ASXL1 ATF4 ATF7IP2 ATG4C ATM ATP5F1A ATP5F1B ATP5F1E ATP5MC3 ATP5ME ATP5MG ATP6V0E1 B2M B4GALT1 BABAM2 BACH1 BANF1 BANK1 BASP1 BAZ1B BAZ2A BBC3 BCAS2 BCL10 BCL11A BCL3 BCL7B BCLAF1 BEND5 BET1 BICD2 BIRC3 BLK BLNK BMP2K BNIP2 BOD1L1 BPTF BRI3 BRK1 BSDC1 BST2 BTF3 BTG1 BTG2 BTG3 BTK BTLA BTN3A2 BUB3 BUD23 BUD31 BZW1 C11orf58 C11orf68 C11orf98 C14orf119 C16orf54 C1QBP C1orf122 C1orf162 C2CD5 CA5B CACYBP CALM1 CALM2 CALR CAMK2D CAP1 CAPZA1 CARD16 CASP1 CASP2 CCDC50 CCDC59 CCNG2 CCNL1 CCR6 CCR7 CCT3 CCT4 CCT5 CCT6A CCT7 CCT8 CD164 CD180 CD19 CD1C CD200 CD200R1 CD22 CD24 CD247 CD40 CD46 CD48 CD53 CD69 CD72 CD74 CD79A CD79B CD83 CD9 CD96 CDK2AP2 CDK4 CDKN1A CEBPB CEBPG CELF2 CEPT1 CGGBP1 CGRRF1 CHAMP1 CHCHD10 CHD1L CHI3L2 CHIC2 CHLSN CHMP1B CHMP5 CHMP7 CHORDC1 CHPT1 CHRAC1 CIITA CIRBP CITED2 CKAP5 CLEC17A CLEC2D CLIC1 CLNS1A CLTA CLTC CMTM3 CNBP CNOT1 CNPPD1 CNTNAP2 CNTRL COA3 COA4 COG3 COL19A1 COMMD2 COPB2 COPS2 COQ10B CORO1A COX19 COX6C COX7A2 COX7C CPNE1 CR2 CRKL CRYBG1 CSK CSNK1D CSNK1G3 CSRNP1 CSTB CTDNEP1 CTR9 CTSA CTSC CWC15 CXCR4 CXXC5 CYBA CYBB CYCS CYSLTR1 CYTH4 CYTIP DAD1 DAPP1 DAXX DAZAP2 DBF4 DBP DCAF7 DCK DCP2 DCTPP1 DDA1 DDB1 DDIT3 DDIT4 DDX17 DDX21 DDX39A DDX39B DDX3Y DDX47 DDX5 DDX6 DECR1 DENND2D DIPK2A DNAJA1 DNAJB1 DNAJB2 DOCK8 DOK1 DPF2 DPY30 DRAM2 DTX3L DUS3L DUSP1 DUSP2 DUSP5 DYNLL1 DYNLRB1 EAF1 EAF2 EAPP ECH1 ECHDC1 EEF2 EGLN2 EHD1 EID1 EIF1 EIF1AY EIF1B EIF2S1 EIF2S3 EIF4A2 EIF4A3 EIF4B EIF4G1 EIF4H EIF5 EIF5A ELF1 ELOB EML4 ENDOD1 EPC1 ESYT1 ETF1 ETNK1 ETS1 EVI2B EXOSC1 EXOSC5 EXOSC6 EZR F5 FADS3 FAM110A FAM111B FAM133B FAM177B FAM32A FAM3C FAM43A FARSA FARSB FAU FBXO33 FCER1G FCER2 FCGR2B FCHSD2 FCMR FCN1 FCRL1 FCRL2 FCRL3 FCRL5 FCRLA FGD2 FGR FH FKBP2 FKBP4 FLI1 FLOT2 FNIP1 FNTA FOS FOSB FOXN2 FOXN3 FPR1 FTH1 FYRD1 G3BP1 G3BP2 GADD45B GAPDH GAPT GATD3 GCA GCNT1 GDI2 GGNBP2 GIMAP4 GIMAP5 GIMAP7 GINM1 GKAP1 GLG1 GLRX GLS GM2A GMIP GNAS GNG5 GPATCH11 GPR174 GPR18 GPS2 GRN GSTO1 GTF2IRD2B H1-10 H1-2 H1-3 H1-4 H2AC6 H2AZ1 H2BC12 H3-3B HACD4 HADH HAUS2 HBP1 HCK HDAC1 HDAC9 HEATR5B HEBP2 HERC4 HERPUD1 HERPUD2 HIBCH HIF1A HIGD1A HIP1R HLA-A HLA-B HLA-C HLA-DOA HLA-DOB HLA-DPB1 HLA-DQA1 HLA-DQA2 HLA-DQB1 HLA-DRA HLA-DRB1 HLA-DRB5 HLA-E HMGB2 HMGN2 HNRNPA0 HNRNPA1 HNRNPA2B1 HNRNPD HNRNPDL HNRNPF HNRNPU HPS5 HSBP1 HSD17B4 HSPA1A HSPA5 HSPA8 HSPD1 HSPE1 HSPH1 HVCN1 HYCC1 ICAM2 ID3 IDS IER2 IER5 IFI16 IFI30 IFIH1 IFITM1 IFITM2 IFITM3 IFNLR1 IFRD1 IK IKZF1 IKZF3 IL10RA IL16 IL27RA IL2RG IL3RA IL4R ILF2 ILK IMP3 IMPDH2 ING1 ING3 INSIG1 IQSEC1 IRAG2 IRF1 IRF2 IRF2BP2 IRF5 IRF7 IRS2 ISCA1 ITGA4 ITGB2 ITGB7 IWS1 JCHAIN JKAMP JPT1 JUN JUNB JUND KANSL1 KAT6B KBTBD2 KCNH8 KCNIP2 KDM5D KDM6B KIAA0040 KLF10 KLF2 KLF3 KLF6 KLF9 KLHDC3 KLHL5 KMO KMT2C KRCC1 KRI1 KRT10 KYNU LAIR1 LAMTOR5 LAPTM5 LASP1 LAT2 LBH LCN10 LCN8 LCP1 LFNG LILRB1 LIX1L LOC112694756 LOC128125822 LPAR5 LPCAT1 LPXN LRIF1 LSM10 LSM2 LSM6 LSP1 LTB LUC7L3 LYL1 LYN LYPLA2 LYPLAL1 LYRM2 LYSMD2 LYZ MAD1L1 MAF1 MAP3K8 MAPK14 MAPK1IP1L MAPK8IP3 MAPKAPK2 MARCHF1 MARCKSL1 MAT2A MAT2B MATR3 MBD2 MBD4 MBNL1 MCM3 MDH1 MEAF6 MED10 MED11 MED30 MEF2A MEF2C METTL8 MEX3C MFSD1 MGAT1 MGST3 MID1IP1 MIDEAS MITD1 MLEC MLX MMD MMP17 MMP24OS MNDA MOAP1 MOB1A MORC3 MPLKIP MRFAP1L1 MRNIP MRPL16 MRPL18 MRPL42 MRPL50 MRPL51 MRPL54 MRPL9 MRPS18B MRPS18C MRPS26 MRPS31 MRPS34 MS4A1 MSN MTAP MTHFS MTRF1L MTSS1 MX1 MXI1 MYADM MYH9 MYL12A MYL12B MYLIP MYO1E N4BP2L1 NAA10 NAAA NAPSA NASP NBEAL1 NBPF15 NBPF26 NCBP2AS2 NCF1 NCOA3 NCOA4 NCOR1 NDUFA12 NDUFA6 NDUFA8 NDUFAB1 NDUFAF3 NDUFB1 NDUFB3 NDUFB5 NDUFS5 NEIL1 NFKB1 NFKBIA NFKBIB NFKBID NFKBIE NFKBIZ NGDN NHERF1 NIBAN3 NIT1 NOP10 NOP58 NOTCH2NLA NPAT NPEPPS NR3C1 NR4A1 NR4A2 NRGN NSF NSMCE3 NSUN7 NUCLEOLIN NUP50 NUP58 NXT1 OAS1 OAS2 OAZ1 OGFR OGFRL1 OGT OMA1 OPN3 ORMDL2 OSER1 OSTF1 P2RY10 P2RY14 PABPC1 PABPN1 PAGR1 PAICS PAN3 PAPOLG PARP1 PARP14 PARP15 PAWR PCBP1 PCDH9 PCED1B PCIF1 PCM1 PCMT1 PCMTD1 PDCD10 PDE4B PDE7A PDHB PDXDC1 PELI1 PER1 PET100 PFDN1 PFDN6 PFN1 PHAX PHF21A PHF5A PIGB PIGF PIK3AP1 PIK3IP1 PIK3R4 PIKFYVE PIM1 PIM2 PIM3 PIP4P1 PLAC8 PLCG2 PLEK PLEKHA2 PLEKHF2 PLEKHO1 PLXNC1 PMAIP1 PMS2 PNP PNPLA2 PNRC1 POLH POLR1F POLR3K POM121C POMP POU2AF1 PPBP PPDPF PPIA PPP1CA PPP1CC PPP1R10 PPP1R11 PPP1R14A PPP1R15A PPP1R15B PPP1R18 PPP1R2 PPP1R21 PPP2R1A PPWD1 PRAG1 PRCP PRDM2 PRDM4 PRDX1 PRDX3 PREB PRICKLE1 PRKAR1A PRKCD PRKCE PRNP PRR7 PSMA5 PSMA7 PSMB10 PSMB2 PSMB8 PSMB9 PSME3IP1 PTGER4 PTGES3 PTK2B PTMA PTPMT1 PTPN6 PTPRC PTPRCAP PTTG1IP PWP1 PYCARD PYCR2 QRSL1 R3HDM2 RAB10 RAB11A RAB21 RAB4B RAB5A RABGGTB RAC2 RALGPS2 RAMAC RAN RAP1B RAP2C RASGRP3 RASSF1 RBBP5 RBBP6 RBM15B RBM27 RBM3 RBM33 RBM34 RBM38 RBM39 RBM4B RBM8A RBX1 REEP5 REL RELB RFTN1 RFX5 RGS2 RHOB RHOG RILPL2 RIMOC1 RIPK2 RIPOR2 RLF RNASE6 RNASEH2B RNASEK RNF103 RNF113A RNF138 RNF141 RNF145 RNF5 RNMT RP9 RPL11 RPL12 RPL13A RPL21 RPL22 RPL24 RPL27 RPL27A RPL28 RPL3 RPL30 RPL31 RPL32 RPL34 RPL35 RPL35A RPL36 RPL36A RPL36AL RPL37 RPL37A RPL38 RPL39 RPL4 RPL41 RPL7 RPL8 RPL9 RPLP1 RPS10 RPS10-NUDT3 RPS12 RPS13 RPS15 RPS15A RPS18 RPS20 RPS21 RPS23 RPS25 RPS26 RPS27 RPS28 RPS29 RPS4X RPS4Y1 RRP36 RSBN1 RSL24D1 RSRP1 RWDD1 S100A10 S100A11 S100A4 S100A6 S100A8 S100A9 S1PR1 S1PR4 SACM1L SAFB SAMD8 SAMD9 SAMD9L SAMM50 SAP18 SARAF SARS1 SAT1 SBDS SCAF11 SCAND1 SCIMP SDHAF3 SDHD SEC61G SEC62 SECISBP2L SELENOH SELENOK SELL SEM1 SEPHS2 SERBP1 SERINC3 SESN1 SESTD1 SETX SF1 SF3B3 SF3B5 SFPQ SFT2D1 SGK1 SH2B3 SH2D3C SH3BGRL3 SIGIRR SIPA1L3 SIT1 SLA SLAMF1 SLAMF6 SLC15A4 SLC25A33 SLC25A5 SLC2A3 SLC38A1 SLC49A4 SLC7A5 SLC9A8 SMAD7 SMC1A SMC6 SMDT1 SMIM26 SMNDC1 SNAP23 SNAPC3 SND1 SNRNP40 SNRPA1 SNRPB SNRPD3 SNRPF SNRPG SNX1 SNX18 SNX2 SNX3 SNX5 SNX9 SOD1 SON SP100 SP110 SP140 SPCS2 SPI1 SPIB SPOCK2 SPRY1 SPTBN1 SQSTM1 SREK1IP1 SRGAP2 SRP9 SRRM1 SRSF3 SRSF5 SRSF7 ST6GAL1 STAP1 STAT1 STIP1 STK17A STK38 STK4 STRAP STT3B STX7 SUCLG1 SUMO3 SUPV3L1 SWAP70 SYF2 SYK SYNGR2 SYNJ2 SYPL1 SYVN1 TADA2B TAF11 TAF15 TAF1D TAF9 TAGAP TAGLN2 TALDO1 TAMALIN TAP1 TAPT1 TASL TBC1D5 TBX21 TCAF2 TCF25 TCF7 TCL1A TENT5A TENT5C TERF2IP TES TFB1M TGIF1 THAP11 THAP5 TIA1 TIFA TLE1 TLE5 TLR10 TLR9 TM9SF2 TMA7 TMBIM4 TMED10 TMEM123 TMEM131 TMEM131L TMEM154 TMEM179B TMEM243 TMEM35B TMEM59 TMEM60 TMSB10 TMSB4X TMT1A TMX1 TNFAIP3 TNFAIP8 TNFSF10 TNFSF9 TNRC6A TOMM7 TP53INP1 TPM4 TRA2B TRAF3IP3 TRAK1 TRANK1 TRAPPC1 TREML2 TRIAP1 TRIM22 TRIM27 TRIM38 TRMT112 TRMT13 TRMT1L TSC22D3 TSC22D4 TSPAN33 TSPYL1 TSPYL2 TSPYL4 TSTD1 TTC32 TTC7A TTC9 TUBA1A TUBA1B TUBA4A TUBB TUBB6 TVP23B TWF2 TXNDC17 TXNDC5 TXNDC9 TXNIP U2AF1 UBA1 UBALD2 UBC UBE2B UCHL5 UCP2 UGCG UGP2 UQCRC2 USF2 USF3 USO1 USP6NL USP9Y UTP6 UTY VAMP2 VASP VAV3 VCAN VCP VCPKMT VIM VKORC1 VPREB3 VPS13C VPS35 VPS41 VPS72 WASHC1 WDR77 WEE1 WHAMM WTAP XBP1 XPO4 XRCC5 YBX3 YPEL3 YPEL5 ZBED5 ZBP1 ZBTB10 ZC3H11A ZC3H15 ZC3H18 ZEB2 ZFAND2A ZFP36 ZFP36L1 ZFP36L2 ZFP90 ZFY ZNF107 ZNF138 ZNF217 ZNF24 ZNF253 ZNF296 ZNF331 ZNF33A ZNF33B ZNF394 ZNF397 ZNF506 ZNF626 ZNF638 ZNF639 ZNF706 ZNF737 ZNF75A ZNF808 ZNF821 ZNF841 ZNF860 ZNF880 ZNG1E
